Source: Rummagene, which extracts columns of genes from supplementary tables. Genes are given as human symbols even where the study used another organism, and not in the table's order.

Genes (6): MSH5, PRB3, CLIC1, BAG6, GPANK1, C6orf47
Column: FSN3-12-1564.nxml-TABLE_1-Groups; FSN3-12-1564.nxml-TABLE_2-Groups; FSN3-12-1564.nxml-TABLE_3-Groups; FSN3-12-1564.nxml-TABLE_4-Groups

Paper: PMC10916577
